Paper: PMC3956742
Gene lists read by software from the paper's tables and supplementary files (Rummagene). Names were converted to human gene symbols, whatever the organism studied; row order is not kept.

Column: pone.0091790.s001.docx-0-Table_S1_Information_of_genotyped_SNPs_in_this_study_3; pone.0091790.s001.docx-1-Table_S2_Associations_of_all_genotyped_loci_with_T2D_in_the_DMS_AGEN_and_combined_DMS_AGEN_studies_2; pone.0091790.s001.docx-2-Table_S3_Associations_of_all_genotyped_loci_with_quantitative_glycemic_traits_in_controls_of_the_DMS_case-control_sample_2
Caption: loci were successfully genotyped with an average call rate of 98.4% (Table S1 in **File S1**)  Information of genotyped SNPs and associations of all genotyped SNPs with type-2 diabetes and quantitative glycemic traits. (DOCX)  Click here for additional data file
Genes (15): ARAP1, CDKAL1, FTO, GCKR, JAZF1, KCNQ1, MTNR1B, NOTCH2, OASL, PPARG, PRC1, TCF7L2, THADA, TP53INP1, WFS1
